Paper: PMC4168210
Gene lists read by software from the paper's tables and supplementary files (Rummagene). Names were converted to human gene symbols, whatever the organism studied; row order is not kept.

Column: 12885_2014_Article_4844.pdf-4-Symbol
Genes (32): HERPUD1 FOS MAFF FOSL1 PGF HMOX1 EGLN3 JUNB VEGFC SQSTM1 HSPB8 DNAJB1 VEGFA TXNRD1 MMP1 MMP25 DNAJA1 DNAJB6 ABCC2 DNAJB9 GCLM JUN SLC2A3 DNAJA4 HSP90AA1 MAP2K6 MMP10 DNAJB4 MAPK15 PIK3R5 SLC2A1 MAFG

Column: 12885_2014_Article_4844.pdf-6-Symbol
Genes (12): MT1M HSPA1A MT1B MT2A DNAJB1 MT1F HSPA1B DNAJB4 MT1H MT1E MT1G MT1X

Column: 12885_2014_Article_4844.pdf-7-HSPA1L
Genes (8): MAFF PPP1R15A TRIB3 SGK1 HSPB8 HSP90AA1 HSPA6 HSPH1
